Gene lists read by software from the paper's tables and supplementary files (Rummagene). Names were converted to human gene symbols, whatever the organism studied; row order is not kept.

Genes (22): CYP17A1, GATA4, HSD3B2, AKR1D1, SP1, AKR1C2, CEBPB, AKR1C4, GATA6, AKR1C3, SRD5A1, MC2R, GAPDH, SULT2A1, CYP11A1, STAR, MRAP, CYB5A, NR0B1, POR, HSD17B3, NR5A1
Column: ec-6-348.nxml--Oligo
Caption: gene expression. An overview of the primers and running conditions employed are presented in **Table 1**  qPCR primer sequences and running conditions, bp-base pairGAPDHCYP11A1CYP17A1GATA4SF-1GATA6CEBPBMRAPSULT2A1AKR1C4AKR1D1SP1MC2RHSD17B3STARAKR1C3DAX-1COUP-TFIILRH-1HSD3B2PORCYB5AAKR1C2SRD5A1

Paper: PMC5516548
